Paper: PMC11880452
Source: Rummagene, which extracts columns of genes from supplementary tables. Genes are given as human symbols even where the study used another organism, and not in the table's order.

Column: 41467_2025_57305_MOESM4_ESM.xlsx-Supp_Data_3_Gene_signatures-Supplementary_data_3_Gene_signatures_of_siNETs_molecular_features
Genes (1961): IL17RB, FBXO2, TCEAL7, CDA, DCN, UGT8, RGS7BP, PEG3, MAOA, SPOCK1, ST6GAL1, SMIM24, CASQ2, PIK3C2G, KRTAP3-3, CAPN13, PLA2G2A, CXCL14, PODN, SGCD, PTPRN2, KLB, GK, DUSP5, ACKR4, VAT1L, CLDN3, AMIGO2, PTPN13, STMN2, NAT1, CREB3L1, ACE2, SLC26A3, GRAMD2A, HS6ST3, CHI3L1, CREB3L3, SHISAL1, CYP3A4, SULT1E1, C19orf81, KLHL1, B3GAT1, ITIH1, BCHE, TMEM151B, NQO1, DIO1, LOC102724594, GC, MEP1A, MYLK, SCNN1A, PDZK1, PIGR, ABO, ABCC3, KCNH6, PI3, VAV3, ANXA13, SCN7A, SMIM32, KCNA5, CIROZ, THBS1, SORL1, HSD17B2, F7, FAM181B, UNC13D, CGREF1, HOXB6, ERO1B, FRZB, SHTN1, C1QTNF3, TST, INAVA, SPINK4, CDC50B, CPA3, REG3A, MBD3L2, PRKACB, PTX3, AMER3, TNNT1, CKB, CES2, EPHA3, TRNP1, FLNC, ENPP3, TMPRSS4, ALPI, LPP, DEGS2, RNF183, SLC16A1, SNCA, NICOL1, EDNRB, B3GNT6, CCDC33, S100A9, CLDN4, PDGFRA, NEURL1, CSRP1, C4B, CTSE, PRKAR2B, PRLR, MS4A7, ADH1C, TFF3, NEXN, NR4A3, SLC12A2, CDH16, TRPA1, GRIA2, ACOT12, FAM20A, ETV1, APOBEC1, TMEM86B, C6orf58, ASB2, CCDC170, KCNS3, SLC7A9, KIF5C, IL22RA1, MUC2, FUT3, CAMK2B, SLC28A1, HOXC9, C3, CCR7, KHK, OLFM3, SLC16A9, ITIH5, RUNDC3A, PITX2, GHRL, S100A14, NOS2, RNASE6, MBOAT4, TNC, FIBIN, F5, PON3, NCAM1, NLRP6, MMP7, CYTIP, GSTM1, MEI1, KCNH2, CNTNAP5, ITGBL1, LEAP2, IGF2, PHACTR3, TPSAB1, CALY, C19orf33, SCGN, ENDOD1, TMEM130, EGR1, NCAPG, PTTG1, BTNL8, ADAM28, DGAT2, SLC2A2, GALNT3, SUSD2, MUC3A, SLC30A2, CHP2, RNF212, C1QL1, CHDH, PLA2G10, CCL19, CEBPA, NR1I2, INHBB, NPTX2, CACNA2D1, ECM1, LAD1, PPL, FOS, CCL28, CHGB, RIPK4, MSRB3, PODXL2, CASP1, CFB, TSPAN8, PTPRT, TMEM171, GALNT7, VIP, SSTR5, PCDHA4, FDCSP, CIDEC, FERMT1, TRIM31, ANGPTL3, HSD11B2, PRKCB, CLTRN, KLF2, GPNMB, GALM, CD4, SAMD11, GABRB3, IGFBPL1, F2RL1, CES1, TMEM196, S100P, VIPR1, USH1C, PTN, MTTP, F8A3, PTGS2, SELE, MEP1B, TMEM163, THBS2, MGAT4C, HK2, MMP1, VIL1, CCL15, FFAR2, CNTN3, CD69, SCNN1B, SNCB, KCNA6, CSRP2, RNF128, GSG1, IRAG1, GDA, DISP2, RASGRP1, TMT1B, CRISP2, NSG1, GPM6A, SDR16C5, GCNT2, RCAN3, SPON1, BCL2A1, SLC6A4, PACRG, HLA-DQA2, GATA4, NGFR, ALDOB, CEACAM5, COMP, PPP1R12B, ATAD2, F3, ACTL6B, HSPG2, MNX1, S1PR3, SLC5A9, RAP1GAP2, GBP3, PPP1R14D, GRIK3, TNFAIP2, SLC15A1, TJP3, MSLN, TMTC1, EVI2B, APOH, KRT40, CASQ1, SFRP2, TPM2, SPINK2, CDH11, CD48, SYP, HSPB3, PALLD, TM4SF20, TOX, TMEFF2, ENPP5, EGR4, GRIP2, HEYL, NRXN3, ANTXR2, DEFA6, IL20RA, PON1, GCH1, TFPI2, SPTBN4, CRISPLD2, TTR, ARX, KCNE3, TIMP3, CHRNA3, GPR15LG, CCL4, ERBB3, C8G, LMX1A, GPR160, EVPL, LTBP1, F13A1, PLCXD3, CRB2, ATP1A2, SERPINB5, CDO1, NYAP1, SMPDL3B, HOPX, VCAM1, FABP4, ACMSD, SULT1B1, PNMA8A, COL10A1, AQP3, BTG2, FAM162B, DPT, OAT, PLA2G12B, STAP2, SMPD3, RNASE4, CRYM, PLEKHS1, G6PC1, LGALS3, FOXF2, MFSD6, ENHO, SLC18A1, PLAUR, GIP, MPV17L, KRT17, MT1G, ASB4, APOM, NTM, SIK1, CXCL10, CFL2, PACSIN1, HBA2, SYN1, TMPRSS15, ADA2, CLEC3A, MAP3K20, C1orf210, ELAPOR1, COL6A2, MLN, CACNA1A, IL18, CA4, MAB21L4, C22orf42, CST1, TRPC5, SST, GPR27, PCK2, NTS, PCDH20, TPSB2, MGP, CDC42EP5, ZFP36, CLGN, MB, PLCB3, ATF7IP2, SDC1, APOC3, ST8SIA3, NPNT, STRA6, HPN, APOLD1, ASPHD1, KRT19, SYK, HOXC8, CLDN15, BGN, ELOVL4, GSTA1, HOMER2, PCDHA6, PTK6, DACT2, FAP, UGT2B15, DPP4, DNAJC6, SAA1, CIMIP2B, ESR1, SNURF, EHD2, RSPO3, EPHB2, CD82, ALDH1A1, ZBTB16, ADCY2, TPH1, GEM, KANK2, MYRFL, PHLDA2, ADM, CMBL, RASD1, GRTP1, PDZK1IP1, ETV4, HOXA5, HMGCS2, SLC35F2, ITPKB, LMOD1, DSG2, P2RX5, SLC7A2, VNN1, RAMP1, PCDHA5, LY75, CADM2, CLDN7, TNXB, REG4, ASTN1, NFATC4, LTBP2, PTGS1, ABCC8, CEP126, MCAM, SLC35F3, TAFA5, SLC39A5, FAM167A, DDC, SPTSSB, SKAP1, PITX1, CPE, APOA4, CSPG4, GCNT3, GALNT13, A1CF, ELMOD1, PLA2G7, TMOD1, ATCAY, NR0B2, AQP5, TCN1, APOC1, AGR2, SULT1A3, ENAM, KIF13B, SHISA6, LGALS4, MBD3L4, UGT2A3, JUNB, KCNMB1, GDPD2, DPP6, PAQR8, ZFP36L1, MBD3L2B, TMEM119, LIFR, PPP1R14C, PRSS2, TMEM53, PLS1, CDH17, RAB3B, GLRA3, C1R, FSTL3, XDH, MYO1A, IDO1, TENT5B, CLCA1, CLEC4E, FGA, ANXA3, C1S, PDGFRB, PIANP, ABCA8, REEP6, ANK1, CHRM2, AKAIN1, COX4I2, HNF4G, PPM1L, GPR34, IGFBP5, EGLN3, ANKRD40CL, MMP12, CDKN2B, STXBP6, SYNE4, OVGP1, PLEK, CEACAM7, TRIM9, DNER, C16orf89, FSTL1, GGT1, SACK1D, C11orf96, CD2, BAMBI, GRIA3, ARSL, HAND2, CYP4F3, SULT1A4, SLC5A12, CXCL2, ADGRF5, HPGD, ITGB2, LMX1B, SLC3A1, MTSS1, SLC23A3, MAPRE3, SLC7A14, H4C11, FABP5, FXYD3, AKAP12, DEPP1, OGN, SGPP2, CELF4, FGFR3, SLC24A3, FABP2, FMO2, PDX1, JCHAIN, GALNT6, C2orf72, PLP1, COL22A1, SCD, GADD45B, FXYD2, APLP1, PRELP, AKR1C4, PRSS12, STK32A, NACAD, SMPX, REP15, IL6, MMP2, NR4A1, CLU, MYO15B, FBLN5, SCTR, PLEKHB1, ST6GALNAC1, MCOLN3, SHISAL2B, PYY, MYO5B, DES, SLC2A3, PRR15L, LINGO1, HBA1, NTRK2, TMEM45B, COL1A2, TMED6, RGS4, EDIL3, PTPRN, LGI2, FKBP1B, BCAM, SNAP91, C8A, HLA-DQB1, RAC3, SPARCL1, APCDD1, SRPX, ANGPTL2, SNAP25, DMRTC1B, PCK1, SLC23A1, QDPR, TGFBI, LPL, TBX3, CPN1, ENPP7, DNAJC12, CDH10, PCSK1N, FHL1, FMO3, SSTR1, GFRA1, GRIN2C, AMBP, CTTNBP2, KALRN, RTBDN, GRIK5, CLDN1, RARRES1, C4A, CXCL12, GJB2, NSG2, DLG2, SLC6A15, MAPT, EPB41L4B, MAF, CD53, RGS5, REEP2, CA12, MYH11, BGLAP, CLMP, FABP1, TSPAN11, RXRG, CGA, VCAN, DHRS9, SEMA3C, MAPK8IP2, GRIA4, CITED1, CFTR, EEF1A2, PLAC8, CA1, UGT1A3, ERICH5, BASP1, CD163, BCAS1, DSC2, FREM1, PDE8B, FMN2, ABAT, PLIN4, FAM163A, DACH1, DUSP26, NCKAP5, PRPH, KRT39, PAPPA2, CEACAM6, MAL2, PID1, GUCY2C, POPDC2, ADCY5, ADGRG7, JPH3, APOC2, CDHR2, NRCAM, MXRA7, PLPP2, CCN5, DISP3, LIPH, SLC37A4, SI, ABHD12B, C2, SERF1A, TMEM236, PLCXD2, LAPTM5, STXBP1, TUBB2B, S100A8, AP1M2, ADH1A, MYO1B, PCDHA8, HIPK2, SERPING1, MYO7B, ZG16B, TMEM252, P2RY14, CTSS, VSTM2L, CNIH2, CBLN2, GJD2, CFD, TGM3, MYOCD, NAP1L2, COXFA4L3, GPM6B, LFNG, KCNQ1, SCUBE2, KIF1A, NR4A2, BTG3, CCL4L2, VSIG2, ADGRG4, COL15A1, LRRC26, PDLIM3, ZNF761, MAMDC2, LEFTY1, IKZF1, NAP1L3, PENK, PLAAT2, GUCA2B, CXCL8, LRRTM1, MMP3, N4BP2L1, CTSG, CDX2, FPR1, TSC22D3, MTMR7, GPBAR1, SLAMF7, LAMC2, SYT1, SLC8A2, PRKG2, F10, CHRDL1, BHLHE40, SECTM1, SELL, PCLO, KLF15, ALDH1A2, H4C14, PHLDA1, CLDN2, CR2, CCKAR, AMN, OR51E1, ADH6, JPH4, SPARC, ADGRG2, NPM2, PAX1, PPP2R2B, FOSB, FSTL4, MBD3L3, ST14, BARX2, POSTN, ROR2, NEU4, CLRN3, SYNM, TNFAIP3, NCS1, OTC, PCSK2, TRIM15, DACT3, HIF3A, AGR3, ERAP2, SAMD14, MYZAP, SLC5A1, THBS4, CAMK1G, ISX, LCT, DMBT1, MMRN1, GJB3, PGC, SLC51A, TNFRSF11A, PCDHAC2, CRYGD, PRLHR, NLRP2, CD3E, CRIP1, KLK10, CP, CD44, CKM, ZNF385B, EPHA7, CHL1, ITGB4, CAVIN2, ASS1, STC1, DPP10, PLA2G2C, ACP3, CYP24A1, TF, ANGPTL4, FGL2, CACNG4, RETREG1, ATOH1, OPRK1, TMEM37, ESM1, GATM, LIMS2, FAM131C, MST1R, AGMO, SCHIP1, SLC4A4, CDHR3, KCNK5, USP2, CAV1, MT3, MALRD1, MIA, SLC52A3, CYP3A7-CYP3A51P, MUC1, PDPN, EDN3, EFHD1, BCAR3, EFNB3, TGM2, CMTM8, GPA33, KCNIP1, LY6H, IFI30, C9orf152, AHNAK2, CYP1B1, PAPSS2, TUBAL3, CCL21, FXYD6, TMEM150B, SMOC1, IHH, JAKMIP2, RRM2, GJB1, ITLN2, MOGAT2, TCEAL5, ARNT2, ANXA10, TNFRSF6B, ITPKA, AKR1C1, SLC9A3, LGI1, MFAP5, ZKSCAN1, C16orf54, RPL36A-HNRNPH2, B4GALNT3, SEZ6L2, MPZL2, DNASE1L3, CHST5, TPM1, MZB1, SERINC2, ANXA2, CCL2, TLCD3B, MT1H, CACNG7, SMIM18, NR5A2, SMN2, WIF1, MARCHF4, SEZ6L, NDNF, LRFN2, FOXS1, JPH2, PEX5L, HAP1, DIRAS3, COL17A1, CCL18, RBP4, HGD, STK17B, SDCBP2, EMP1, PRR18, HSPB7, F12, SLC5A8, MFSD2A, PHGR1, MBD3L5, MS4A8, CCL11, BACE2, APOE, SLC29A4, MYOM1, CYP3A5, ERN2, INA, TSPAN18, SGMS2, PROM1, SLC38A4, WFDC1, CERKL, SYT11, PERCC1, ABRACL, CSF3, DPYSL3, CA2, CPLX2, VTN, DHRS2, TGFBR3L, IL1B, SERPINA5, PLB1, SLC1A1, LAMC1, ENPEP, PLN, ANPEP, CLC, CHRDL2, NEFM, C1QC, FAM222A, DNAJC22, EPHB1, CXCL13, FAM3B, CBLN4, OTULINL, KRT8, BEX1, SCARA5, TMEM238L, DRD5, ASPN, CDHR5, CST5, AKAP6, LY6L, NNMT, CGN, ADIPOQ, ATAD3C, ISLR2, SERPINI1, WFDC2, FEV, PNMA2, ARHGEF26, KCNJ13, KRT23, CDX1, CALCR, TCEAL2, OLFM2, SCG3, CDH1, ATF3, PPP2R2C, PHGDH, RBPMS2, ARHGEF4, RERGL, MARCHF1, SLC67A1, PRAG1, ADGRB3, ASAH2, HPCA, AKR1C2, SYN2, H2AC18, EGR3, PCDHA9, RPRML, FAM171B, LYVE1, PLPPR1, TAC1, ATP10B, REG3G, DBI, GABBR2, HNF4A, DCX, RAB26, PGAM2, TMEM59L, NAALADL1, SERPINE2, GUCY1A1, NLGN1, CPB2, SUSD4, CXCL3, FOXF1, MAP2, HOXC4, CEACAM1, SYT3, PAM, PAK3, SFRP5, SERPINA3, PADI2, GHRHR, ELAVL4, SRGN, FBLN2, MT1A, TAGLN, FGFR2, CPO, LOXL2, DACH2, GDAP1L1, HSPA1A, NPY1R, VWF, PXDN, PRUNE2, COL1A1, CYBB, DMPK, PI16, DAAM2, MME, FCGR2A, PLEKHO1, PTGIS, CXCR4, CPXM2, SHROOM3, KLF4, SLC18A2, ARG2, CAP2, TMEM35A, FUT2, GJA1, HBB, CYP2C9, CPT1C, ALKAL1, LSAMP, C8B, SULF1, KRT20, PTPRD, C6orf141, QPCT, GPR183, TSPO, PRSS16, IGFBP6, UCHL1, SLC7A7, ASTN2, VSIG4, TMEM139, UGT1A8, PLXNC1, KIRREL2, CCN1, RESP18, NOL4, SFRP4, MUC17, CLCA4, TPD52, SORCS2, SPP1, EPS8L3, GCG, IER3, TFF1, FABP6, STX1A, GNLY, CCNP, CD79B, CADM3, CNTN1, ARL14, POF1B, GALNT10, MYRF, WNK4, CXCL5, LOX, ADAMTS1, CASR, PCP4L1, PTPRH, ENPP2, HLA-DRA, CRLF1, SLC28A2, PEG10, COX7A1, TMEM179, DYNC1I1, CCL25, TMEM82, SORBS1, ANKS1B, MT1F, U2AF1, SLC38A11, FCGR3A, CASP5, RCAN2, TUB, APOD, TNS1, HLA-DQA1, VWA7, FCGBP, PFKFB1, IGFBP2, PLA1A, HOXC10, TSPAN2, DUOX2, ABCB1, MEIS2, AQP1, UBE2C, ST18, SYT5, KRABD1, SLC26A7, SGK1, ERRFI1, CAVIN1, RND1, SULT1A2, HBEGF, SYT13, NPB, GDF15, CYP4F12, GRP, AOC1, SDK2, FOXA3, FOXA1, HSPB6, GGT5, MUC6, NECAB2, SOD3, HLA-DRB5, POPDC1, TNFRSF12A, MAN2A1, SPINK1, COL2A1, DUOXA2, NMNAT2, ADTRP, TMEM92, NPTX1, OTOP3, RGMA, KHDRBS3, CPVL, ATP8A2, GHSR, CAPN8, LYZ, ECRG4, P3H2, NR1H4, ATP1B2, SLC34A2, SCG5, FGF14, CTNND2, TAGLN3, KCNK10, LRAT, SLC38A3, FOXA2, SYT16, ACTA2, FN1, REG1B, COL3A1, HLA-DMB, FGF12, MAGED4B, RSPO2, PNCK, SSTR2, SYT7, KIF5A, MUSTN1, GAP43, MS4A1, AK5, NRXN1, SERPINE1, XPNPEP2, MAB21L2, H2BC21, HSPA6, NEBL, SLC6A20, ACTG2, TTC39A, MRO, BEX5, CCDC80, COL8A1, NELL2, CD3D, COL4A2, HMOX1, ADCYAP1, KLRB1, SVOP, CRY2, COL12A1, STK26, MARCHF11, CRMP1, CNGA3, HS3ST1, RGS1, GREM1, CHST9, CHN2, RELN, FMO5, FBLN1, ADH1B, MYOM3, KCTD14, TLDC2, CCK, CDH6, GPX2, ANK3, LCP1, MAB21L1, NKX6-3, EHF, ANGPTL1, KCNK16, MLPH, C5orf46, UGT1A10, AKAP19, SMC6, PRAP1, MOXD1, LAMA3, HLA-DQB2, FCMR, AZGP1, SLC51B, AOX1, CD36, KLF5, TRIM2, ANKS4B, KCNIP4, MGST1, NXPH4, GALNT5, UNC5D, USP27X, RIMBP2, HLA-DPA1, NRXN2, ITGA5, GATD3, CRISPLD1, SLC17A4, CDS1, KIT, DNASE1, TSPAN12, PDE4B, NRGN, MRC1, NAT2, PSD, PNMT, MEIS1, AKR1C3, HSPB8, TYRP1, CAMK2N2, PDLIM7, GLYATL3, LUM, TUBB6, ADAMTS9, ACSL5, CORO2A, CCDC74B, LAYN, ANO9, RGS16, ZFR2, CPS1, ATP6V1G2, MS4A4A, TRABD2A, FHOD3, FLT1, ADIRF, IGLL5, SFN, ACY3, CLIC4, STXBP5L, SCGB2A1, GPC3, CCL3, PCDHAC1, AP3B2, SGCA, KCNB1, SLPI, DMD, LCORL, CD79A, SEPTIN3, LRRC19, CXCL9, ZMAT4, FAT1, CPNE4, PPP1R1B, GREM2, PFN2, CADM1, ADAMTS2, PKIB, HOXA10, MRGPRF, NNAT, AEBP1, FOSL1, LYPD8, CDCA7, TSPAN1, LMO1, AKR7A3, MS4A6A, AOC3, PGM5, FSD1L, BEX2, BICDL2, CADPS, SLC6A19, TCEAL6, CD52, CD27, GLUL, PTGDS, MYL2, GALNT8, POU2AF1, CALD1, CALHM6, CELF3, PPP1R14A, SLC16A12, C2CD4A, HS3ST4, CA9, MRLN, MPEG1, SEC14L2, TSPYL4, CCL13, NIBAN1, FBLL1, RETNLB, TUSC3, MFAP4, NKX2-3, SYT4, HOXB9, TREH, ACHE, B3GNT3, ESRP1, SLAMF9, GNG2, SCIN, TMEM61, HEPACAM2, SLC2A5, BAIAP3, CDH22, PRODH2, ELN, DDIT4, HEPH, PTGDR2, TMEM63C, MEDAG, OMD, JSRP1, COL6A3, PTPRCAP, GPRC5A, CYP4F2, APOBEC2, CLSTN2, CCL14, CFH, AHNAK, MT1M, ZG16, MASP1, SV2C, PCP4, PRR36, HHLA2, RASSF6, TCF21, KCNJ3, H4C12, MUC13, DHRS11, ASPDH, C21orf58, DEFB1, NPY, WNT4, CPED1, IGFBP7, NEFL, C6orf132, GSDMB, SYT17, SLMAP, PEMT, PDZRN4, SOX9, F2RL3, PACSIN3, BTNL3, SULT2A1, BLNK, FAM169A, RFX6, SMIM1, SLC44A4, SLC12A5, TESC, EGR2, DDX25, GLP1R, BCL2L14, PLAAT1, TPSD1, LTB, HSD17B6, FAM151A, TUBA1C, SPDEF, GIPC2, PRSS3, IRF8, MAP6, RNF186, PDK4, GRAMD1B, ASGR2, CFAP95, MEGF11, FAXDC2, ABI3BP, MGAT3, SV2A, MISP, SLC23A2, PIEZO1, ENTPD8, KRT7, WDR91, AGTR1, ABCG2, SLC38A5, UGT2B17, FRRS1L, CYP4F11, IL7R, PKP2, CXCL1, INSM1, LGALS2, STXBP5, RADX, H2BC4, BCL2L15, PRODH, SLC2A4, CCL24, ADAMDEC1, KCNMB2, LCN2, C3orf85, STEAP4, IYD, NDST3, MYC, LHFPL4, BCL11A, GPT, CNR1, CCN2, IGSF1, ALDH1B1, SEZ6, TMPRSS6, DEFA5, CST2, TMPRSS2, FAM107A, CXCL6, SCN3A, TMEM190, RAB23, CDC20, TNNI3, RFLNA, EPCAM, ASCL2, NDRG4, TK1, HMCN2, ADRA1B, GAST, HPSE, SLC10A2, FTCD, CKLF, DPEP1, AREG, ACSL1, KCNK1, NTNG1, C17orf78, SFRP1, NOVA1, MALL, ECE2, FBXL16, EYA2, REG1A, PLD5, HTR2B, B3GNT7, ZP3, RAC2, PPP1R1A, CCND1, HSPA1B, PLEK2, CD37, KCTD12, RRAD, FMC1-LUC7L2, ALDH1A3, TGFB1I1, GNG3, KCNN4, TFPI, LAMB3, CAPN5, EFEMP1, SLC13A2, TINAG, PMP22, ABTB2, CYP2J2, CALB1, CSF1R, MORN5, GADD45G, COL14A1, GPX3, TM6SF2, C4BPB, MPST, FUT6, DUSP1, STUM, C12orf75, PRIMA1, URAD, CEACAM20, TNFRSF11B, SLC52A1, UGT2B7, S100B, GUCA2A, BAIAP2L2, CYP2C19, GAL, VWA5B2, SERPINF2, HNF1B, SLA, SVIL, FBXL7, PCDH7, FABP3, HKDC1, COL4A1, SERPINA10, NKX2-2, ACKR1, BIRC3, PRRT1B, SCG2, CXXC4, TMIGD1, PHYHIPL, CDK5R2, PLIN1, ERLN, CAPG, INMT, CTHRC1, SNTG1, DMKN, AADAC, NTN1, NRSN1, KIRREL3, FKBP5, CCL5, PDLIM4, UBD, NEUROD1, IL1RN, MOGAT3, ICAM1, DAPL1, GSTA2, MSMB, CYP2C18, ELOVL2, OLFM4, CNN1, GDAP1, FCER1G, CEMIP, SYNPO2, FBP1, NALCN, ELAVL3, DPYSL5, TIGD3, DERL3, SERPINA7, GP1BB, FOLH1, FAM135B, STC2, LRRC4B, VGF, NID1, SMIM22, DAB1, TACR2, ACY1, TMEM253, ITLN1, FGB, SOCS3, CRYAB, MUC12, TUBA8, RBP2, PLCD3, AKR1B10, VPREB3, PROX1, APOB, KCNJ11, CUBN, HOXB2, FXYD1, HOXA9, FMOD, SLC6A17, ASGR1, CEBPD, HOXC6, GABRG2, G0S2, CFC1, LRP1B, TNFRSF17, HAND1, C1QB, RIPPLY2, ARFGEF3, GABRQ, CCDC69, LCN12, CCL20, UCN3, DNM1, MANEAL, MYL9, KLK1, PRR15, APBB1, UGT1A1, FGF13, NBL1, ADAMTS4, EMB, PCDHA3, CTF1, EDN1, FLNA, SACK1E, CHAD, PPY, KLHL35, ENPP6, CCDC86, SPC25, EPHA10, IQSEC3, FLVCR1, MAOB, CTNNA2, PROKR1, FAM3D, CD24, MGAM, EFNA2, ETV5, MMP9, PCSK1, GPD1, HCN4, RAP1GAP, SERPINA6, MBL2, TM4SF4, OLFML3, RXFP4, NOTCH3, RDH12, ELF3, TM4SF5, STBD1, MATN2, RPH3AL, PCDHB5, CCDC136, MAPK4, MAFF, NUPR2, CES3, MAP7D2, NPC1L1, CYBRD1, IL32, LDB3, CYP3A7, SMLR1, ERICH4, CYP2S1, SYNC, MS4A10, TMC5, C7, SH3GL2, VSTM2A, CARTPT, OGDHL, KIF12, SMIM31, SLCO2B1, MYOC, HACD1, SERPINF1, NPIPA8, PTPRC, SOWAHA, SHISA3, PLBD1, IGFBP3, GLIS3, LMO3, C11orf86, ACKR3, THY1, GAS2, IL2RG, ATP2C2, C1orf116, TDO2, GNA14, CORO1A, CALML4, RAB3C, TFF2, SCT, CRABP1, LIPF, ADGRF1, ITGA6, NPW, VDR, LIPG, SLC22A17, RTN1, C2CD4B, BRINP3, SERPINA1, MGAM2, SMTN, CAPN6, CHGA, HOXA7, APOA1, HOXB5, SRD5A1, HTRA3, HCN2, PROC, DTNA, FYB1, GGT6, RET, TMEM132B, PRSS8, GNG4, ST6GALNAC5, SCUBE3, COBL, SMYD1, UBE2QL1, GP2, ESPN, ENTPD2, STOX1, GIPR, HOXB8, CRYBA2, GSTT2B, HTR1D, KCNK3, SIX2, SBK2, TMEM151A

Column: 41467_2025_57305_MOESM4_ESM.xlsx-Supp_Data_10_DMRs_Multifocal-Unnamed_12
Genes (469): SULT2B1, HHEX, NFIA, MGAT5, PTPRG, PHLDB3, CMIP, TRMT9B, TVP23A, PSTK, SLC3A1, DLC1, CELF4, ASRGL1, ANKRD50, UBASH3B, PLCH2, SKIDA1, CLNK, ZC3H12D, NCAM1, NRXN3, DOCK6, MC2R, AGAP3, SPTBN4, GRIN2C, ZNRF3, IYD, ZNF516, RPA1, PIK3AP1, CCNA1, ZNF280D, EGFR, FBXO28, CLMP, ZC3HAV1L, DNAH17, CPLX1, NXPH1, BLNK, RASA3, ADCY1, NFIL3, KIF19, MCTP1, GNA15, GPR156, CAMKK1, ITGB5, SGIP1, ECT2L, PTGDR, SLC25A26, ITGA6, CDH20, PCK1, EREG, CNTNAP2, CHST3, ACSL1, CLYBL, BCL2L14, VDR, KLHL35, KANK1, HPCAL1, CYP2W1, DRD3, EGFL7, TMEM100, ERI3, LITAF, TMEM97, NR1I2, CAVIN3, CCDC141, MGAT5B, JAKMIP3, FHL2, CCDC8, ESPNL, ALPK1, JARID2, KCNA3, SHANK3, PAX5, DCLK2, GLI3, TMEM184B, MAPK11, CALN1, LCMT1, OCA2, ADCY9, FAAH, ARSG, TEK, SYNM, TRPV3, ATP10A, ACSS1, MTHFD1L, CNOT12, EHMT1, SVIL, CDC42EP1, KCNJ12, MEI1, FERMT1, TLN2, THSD7B, OLFM4, DPYSL3, PLEC, IQCN, ERICH1, MARCHF10, HTRA1, NRG1, SACK1F, ALKBH2, SKI, RGMB, SLC6A19, SORCS1, RPRD2, NTM, NEIL2, CD151, PLEKHG5, CDX1, ESM1, PEAK3, GDF15, PRX, LDLRAD4, GIPR, TNKS, ITGBL1, OTX1, FER, DHX16, SLC44A3, PREX1, VTCN1, MOV10L1, MAML2, RUNX2, AKAP7, ADORA2B, MROH1, DDR1, TMEM278, GATM, SCARA5, GNG7, GCK, SYT7, AGR2, NHP2, EVA1A, SOD3, VXN, TMEM132B, CHIA, UNC5A, GREB1, PIK3C2B, TNFRSF11A, CRACR2A, RPS6KA2, TMEM179, ACOXL, CCN1, ITGB6, MYH7B, TXNRD2, FGF14, NRG3, BMPER, TBXAS1, LMX1B, ROBO2, MYEOV, LAT2, PRDM16, VAV2, NEK6, ENPP2, SLC25A42, PRIMA1, FAM13A, SPON1, STIM1, SYBU, GLT8D2, NCK1, ADCY8, LOX, SLC38A4, IL17D, PPP1R17, BTBD19, CYP4X1, NMS, KCNIP1, ARHGAP24, SRP68, C12orf42, RGS9, MCEMP1, JAM3, PDE8A, PRDM9, PLPP3, NPAS3, PHF21B, DOCK9, GNB4, IGSF11, RNF182, TLE3, GPR176, OVOL1, BEGAIN, CECR2, BTBD9, LYPD1, CDH26, DAO, RGS9BP, CNTFR, LRAT, FRAS1, RASGRP3, NPY1R, SLC9D1, TRIM15, HDAC4, CCDC27, SCN8A, SH3GL3, DEF6, CLEC16A, TBCD, SEPTIN9, GEMIN5, PPFIA4, SLC22A11, NFE2L3, GATA4, ADAMTS18, IGF2BP2, TTC23, ARK2C, CATSPER4, CARD14, DNAJB13, WNT6, SLC9A9, PCDH8, NXN, CUX2, TLR3, GRAMD1B, NRG4, WDFY4, KDM2B, REST, PKD1L2, HIF3A, NKD1, ADGRG7, PRDM13, METTL8, ODAD3, GNAS, ARHGAP44, MAGI2, ACOT7, AGO2, RAE1, SOX6, RBM45, SIAH3, RYR2, LTBP1, CPE, COL4A2, GREM1, SEMA6A, ARHGAP42, PRTG, EGLN3, ALK, TMCC1, GLYATL2, SLC5A11, P4HA1, SPECC1, MAD1L1, INPP5A, CHRM1, LRP4, PCDHB6, MN1, SLC2A14, KCNJ8, OSBPL3, CNMD, NLRP6, TNFRSF8, ESR1, ABR, CD9, SLC9A3, FAM149A, WNT5A, MBD1, GRM4, RGMA, ANK1, IKZF1, H4C4, PCTP, DYNC1I1, FRMD4A, LRRC27, CD96, ITGA9, AXL, PPARGC1B, AMOTL1, TNRC6C, GLP1R, BACH2, PEX5L, PRKCE, SH3BP4, SUN1, MTUS1, CCL8, DGKG, EBF1, GINS3, CASQ1, MGRN1, SKAP2, RFTN1, IGF1R, NRXN1, CUX1, PTPA, TRIM45, PIEZO2, HOXD3, FMO1, KIAA1217, ARHGAP26, MYH14, WFIKKN2, RREB1, PTPRU, GML, FAM107A, PTHLH, IFI44L, MPZL2, FOXD1, CDH9, HLA-DRB1, ADRB1, CRACD, ERI1, ABRACL, FYN, ARPP21, ALDH7A1, OXGR1, CLDN18, CAB39L, SOCS2, HOXA2, FOSL2, TTC6, GPM6A, SYCN, FSHR, CARD11, COL9A1, IGF2BP1, CPEB4, SYNJ2, ZNF423, FAM107B, SGK1, TG, SLC7A11, ISL1, C5orf46, CDH12, B4GALNT2, SIX1, ALPK2, H3C1, VAV1, HIC1, PDE4B, ITPRIP, CHRM3, THBS2, SYT12, TRIM71, PLXNA4, SLC6A12, LDLRAP1, PCSK6, CNN1, PRRT1, CCL28, ZC3H3, KRT80, NUAK1, HIVEP2, PDLIM2, NRP1, ADARB2, TBC1D16, OSR1, FBLIM1, LHX6, SPARCL1, MFHAS1, OPCML, EVA1C, GALM, DSE, CA10, DAAM2, CASS4, CARTPT, PSD3, QTRT1, FYB1, KLF7, OTP, CEACAM20, SRCIN1, C9orf152, TSC2, MYBPC1, MAP3K20, GYPC, SLC38A8, MCF2L2, TRIO, TMEM154, SLC2A7, HSPG2, LMNA, RUNX1, UBXN11, NHSL1, PRDM1, KIF26A, SST, SVEP1
